Paper: PMC9821083
Gene lists read by software from the paper's tables and supplementary files (Rummagene). Names were converted to human gene symbols, whatever the organism studied; row order is not kept.

Column: ijms-24-00716.nxml--Gene_Symbol_Susceptibility_Locus
Caption: The genes from MAPK pathways involved in melanoma pathogenesis are summarized in **Table 1**  Genes from MAPK pathways involved in melanoma pathogenesis [26,27]BRAFNRASNF1KITMAP2K1SPRED1GNA11KRASMAP2K2MAPK1GNAQMAPK3HRAS
Genes (5): CDKN2A OCA2 PTEN RB1 TP53

Column: ijms-24-00716.nxml--Location
Genes (10): ASH1L EHMT1 KDM5B KDM6A KMT5B KMT5C NSD1 SETDB1 SUV39H1 SUV39H2
